Gene lists read by software from the paper's tables and supplementary files (Rummagene). Names were converted to human gene symbols, whatever the organism studied; row order is not kept.

Genes (17): APBA2, BRD2, COL10A1, CSF1R, DDX52, FCAR, GAN, GATA3, GPR84, HBD, HLA-DQA1, LRRC37A2, LRRN3, MDGA1, MLLT6, PIP4K2B, WASF3
Column: mmr-17-01-0059.nxml--Gene
Caption: The top 10 upregulated and downregulated genes (in terms of log2FC) are presented in **Table IV**  Top 10 differentially expressed genes in the neonatal respiratory distress syndrome group compared with the control groupUpregulatedPIP4K2BFCARMLLT6DDX52AC010970.2HBDGPR84MTRNR2L12LRRC37A2DownregulatedAPBA2BRD2HLA-DQA1MDGA1WASF3COL10A1GANLRRN3GATA3CSF1R

Paper: PMC5780146
